Paper: PMC12748338
Source: Rummagene, which extracts columns of genes from supplementary tables. Genes are given as human symbols even where the study used another organism, and not in the table's order.

Column: 12672_2025_4052_MOESM1_ESM.docx-0-ARNTL
Genes (29): CSNK1E, AVP, BHLHE40, CCAR2, AHCY, ADORA2A, PER1, ATF4, ADORA1, ADCY1, AGRP, CDK4, CRY2, CRY1, CAVIN3, CLOCK, BTBD9, AHR, ARNT2, CARTPT, BHLHE41, BMAL2, ADA, BTRC, ADIPOQ, ATOH7, ATF5, AANAT, ARNT

Column: 12672_2025_4052_MOESM1_ESM.docx-0-CHRM1
Genes (29): DDC, CREM, EGR1, CREB1, EP300, FAS, CRTC1, CHRNB2, CPT1A, CST3, CIART, DHX9, F7, DDX5, DRD4, CLDN4, DBP, FBXL3, CUL1, CRX, CSNK1D, EZH2, DRD3, DRD1, EGR3, DRD2, CRH, CIPC, DYRK1A

Column: 12672_2025_4052_MOESM1_ESM.docx-0-FBXW11
Genes (29): GNA11, HOMER1, ID3, HNRNPU, JUND, HS3ST2, HNF1B, ID2, HEBP1, GNAQ, GFPT1, GHRL, HTR7, HDAC1, GHRH, KLF10, ID4, KCND2, HDAC2, KCNH7, KCNMA1, HCRTR1, KDM5A, HCRTR2, IL6, GSK3B, HDAC3, HNRNPD, JUN

Column: 12672_2025_4052_MOESM1_ESM.docx-0-KLF9
Genes (23): LEP, METTL3, NGFR, MTNR1B, MTNR1A, MTA1, MAGEL2, MAPK9, NKX2-1, MAPK8, MYBBP1A, MTTP, KMT2A, MC3R, NLGN1, NAGLU, NCOA2, MAGED1, NCOR1, NAMPT, MAPK10, LGR4, NFIL3

Column: 12672_2025_4052_MOESM1_ESM.docx-0-NMS
Genes (29): PER3, OPN4, NOS2, NOCT, PPARGC1A, OPN3, NPAS2, NR1D1, PASD1, OPRL1, NR1H3, PML, PHLPP1, PER2, NONO, NRIP1, PAX4, NR1D2, NTRK1, NPY2R, NTRK3, OGT, PPARA, PPARG, PPP1CC, PPP1CB, PPP1CA, NPS, NR2F6

Column: 12672_2025_4052_MOESM1_ESM.docx-0-PRF1
Genes (29): PROK1, RBM4B, RELB, PRKAA1, PSPC1, PRKCG, RPS27A, PRKDC, PRKG2, PRKAA2, ROCK2, SETX, SIK1, SIRT1, PTEN, SERPINE1, RORC, RAI1, RBM4, SFTPC, PRMT5, SFPQ, PTGDS, RORB, SIN3A, RORA, PROKR2, PROX1, PROK2

Column: 12672_2025_4052_MOESM1_ESM.docx-0-SIX3
Genes (29): UBC, TPTEP2-CSNK1E, SUV39H1, TH, TIMELESS, USP2, SLC6A4, AZIN1, TNFRSF11A, SUV39H2, TOP2A, CBX3, ZFHX3, TYMS, STAR, SOX14, SLC9A3, TP53, BTG1, UTS2R, THRAP3, TOP1, SKP1, TPH1, UBA52, UTS2, UBE3A, SREBF1, TPH2

Column: 12672_2025_4052_MOESM1_ESM.docx-0-CEBPB
Genes (29): H2BC15, SF3A3, PPP2CB, EIF4G2, QKI, G0S2, ETV6, CLDN5, HSPA8, PURA, GSTP1, DAZAP2, HLA-DMA, DNAJA1, NCKAP1, SUMO3, PSMA4, SUMO1, PIGF, STBD1, ERC2, MYF6, GSTM3, GFRA1, NCOA4, RBPMS, IDI1, PPP1R3C, HERPUD1

Column: 12672_2025_4052_MOESM1_ESM.docx-0-TAB2
Genes (29): NR3C1, MEF2D, CREBBP, NCOA6, TGS1, CHD9, UCP3, USP46, TBL1X, CRTC2, KLF15, MEF2C, MED1, CARM1, VAPA, HIF1A, NCOA1, ZFR, CRTC3, HELZ2, TBL1XR1, TUBB3, TOB1, UGP2, RXRA, ELOVL3, UBB, SMARCD3, ATF2

Column: 12672_2025_4052_MOESM1_ESM.docx-0-ATR
Genes (27): USP9X, USP7, CHEK1, SIAH2, CSF2, SPSB4, FBXW7, HNF4A, PIWIL2, FBXL12, FBXL8, MTOR, KDM2A, ADRB1, TARDBP, PDE6B, FBXL17, CDK1, ATG7, FBXL6, OPN5, SRD5A1, WDR5, GHRHR, NMU, SRRD, FBXL22
